Paper: PMC7788893
Gene lists read by software from the paper's tables and supplementary files (Rummagene). Names were converted to human gene symbols, whatever the organism studied; row order is not kept.

Column: 12967_2020_2690_MOESM8_ESM.xlsx-Gluta-module-Gene
Caption: genes, their cell type scores and SZDB or BDgene database categories in Additional files **8**  Additional file 8. The genes, their cell type scores and SZDB categories in the cell type-specific SCZ gene modules obtained using score threshold of one. The enriched GO terms are listed
Genes (65): CAMK2A FKBP1B ATP2B1 WNT10B SATB2 ONECUT2 GABRA5 CNKSR2 BSN LMO4 GABBR2 CPNE8 ARPP19 LPL CAMK4 NRG1 PCSK2 NREP SIPA1L1 GABRB3 SNAP25 NISCH PRKAR2B RBFOX1 GABRA4 SV2B CYP26B1 GRIN2A HPCAL4 HTR2A OLFM1 SYT1 PCLO GNB5 WASF1 ADCY1 PFN2 PDE4D GABRB2 CDH22 GABRG2 YWHAH NRGN VPS13A DMTN DGKI ENC1 PLK2 RGS4 GABRA1 SLIT3 PTPRD SNN BDNF LZTS1 RAB40C LDB2 NGEF ITPR1 RIT2 DOC2A DUSP3 DCLK1 CADPS2 CHRM3

Column: 12967_2020_2690_MOESM8_ESM.xlsx-GABA-module-Gene
Genes (82): NR2E1 GRIN2A NR2F2 SLIT2 FKBP1B EIF1B HSP90AB1 ADRA1D CDH13 ATP6AP2 PGAP1 CPLX1 SLC38A1 LAMP5 TOX3 THY1 SPOCK2 GRIN1 GABRG2 DGKD IQSEC3 CELF4 NETO2 GABRB2 NMNAT2 GRIK3 SYNGR3 ADARB2 CHRDL1 IMPACT HPCAL4 RUSC1 KIF1A GAD1 RGS12 PDIK1L SEZ6L2 RELN PCLO LAMTOR1 TMEM230 SRRM4 TMEM14B CHRNA7 ALDOA GABBR2 F2R RASA1 GABRA4 ATP6V0D1 TLCD3B GNAS MEGF8 MAF PCDH19 GABRA1 PRNP FLOT1 PTPRN2 PTPRM ERBB4 CALB1 GRIN2B SYP SPCS1 ATP1A3 CNR1 CNTNAP2 OSBPL3 ATP2A2 CLU KCND2 GRIA1 PARM1 AHI1 ADCYAP1R1 SLC17A5 SERPINI1 ATP1A1 INPP5F HSPA8 RIMBP2

Column: 12967_2020_2690_MOESM8_ESM.xlsx-Ast-module-Gene
Genes (178): HDAC1 CPEB3 SCRN1 PTTG1IP SGTA VIPAS39 GNAO1 ADRA1D CASP9 CAMK2G AGER BICD1 MKLN1 NRBP2 SLC1A2 TSPOAP1 SAMD4A PTPRZ1 ANAPC2 SMARCA2 PMM1 THTPA NFIB QPRT ZHX3 LIFR AMZ2 ZNF385A GPM6A SYNM KCNN3 CASP3 CMTR2 PAX6 IQCK GPRC5B PRKAB2 ATP2B4 PLA2G6 MACF1 EPHB1 DTX1 HMG20B ATP1A2 ITGA6 NTRK2 FZD8 BCAN TCF7L2 NFIA DAG1 JMJD6 DGKZ FOS YAP1 ID3 RFX3 VPS45 CNTFR MDGA1 ETF1 IFT140 TLK1 PTPRA BRINP2 CHRNB1 NTN1 GABBR1 SLC6A11 KIAA0319 EIF3B TP53 CHRDL1 PLEKHO1 MDK BMP7 SMARCD3 ERBB2 DDIT4 NAA38 CYP46A1 NOTCH2 GLUL ITGB1 ASAP2 RHOC FMR1 GMPR NAGA SNTA1 ITSN1 MT3 UBR5 SPRY1 NDRG2 TAOK2 NRP1 SLC39A13 FUT9 HIF1A NCAN DST AIMP2 BRD2 ZNF134 AP3D1 FGFR1 MAP3K5 DAB2IP P4HA1 TEX15 STK11 DPYSL3 SMARCC2 PITPNA CHSY1 ID4 LRP4 ADCYAP1R1 TMEM53 CKB FGF2 DBNL FOXG1 NRG3 ARVCF NRXN1 ABR GPC4 XPO1 RELA LGALS1 SYNE1 TMEM219 TRIM8 AXL PER2 APOE BCL6 B3GNT2 TBX6 TRAK1 NQO1 HSPB1 NFAT5 MXRA8 EDNRB DTNBP1 HEBP2 ACAP2 SLC7A11 ILK CTNND1 NR1D1 SELENBP1 SLC1A4 DVL1 PHF8 CTNNA2 RAMP1 RFNG NR2E1 CADM1 ARL3 TLE1 DLG5 PPFIA1 FYN SOX5 CNN3 SYNGAP1 UFD1 NUMB CACNB2 SAMD14 SRI CLU KNDC1

Column: 12967_2020_2690_MOESM8_ESM.xlsx-OPC-module-Gene
Genes (134): NFYA ZEB1 RELA TBL2 ASTN1 ASCC1 KPNA1 PTPRG HEBP2 GPM6A MACROH2A2 CPNE3 NOL4 SMNDC1 MDGA2 SOX4 PPP3CC DPP6 INTS7 PDE4B PTPRJ KIF2A RPRD2 MDK GALNT10 HAPLN1 OPCML FGFR1 MPPED2 ATP2B4 ZNF365 AKAP12 BRSK2 SMARCD3 PHF8 COLGALT2 SACM1L RRAS2 DGCR2 NFIB PCDH19 NUP42 RBPJ SORCS1 NTRK3 DMD MYEF2 MATN2 DCTN6 CYP51A1 FGF2 SOX5 SOS1 RAMP1 PDGFC UGT8 EPHB1 ITM2C SAMD4A ZC3H7B HIPK1 PGAP1 CLINT1 DAB2IP NTN1 SLC1A2 GRID1 DPYSL3 IRF2BPL SPRY4 LRP4 KLF12 CA10 RALA GRIK3 IFFO1 GABBR1 CADM1 CNN3 ASAP2 NLGN1 DRD3 MLLT3 TSPAN3 KCND2 TANC2 QPRT TBCCD1 PLXNA1 PTPRZ1 EIF4EBP1 DAG1 DSCAM ARCN1 PEPD NR5A2 BTG1 PPARGC1A SEZ6L SYNGR1 BAG6 FYN MICB MYO9A UBE2E3 NCKAP1 EDNRB GAD1 TRMT5 DDX6 NRG2 ANKS1B PRKACA LPL ZNF134 GRM7 BCAN DERL1 THBS2 TRIM2 JAG1 DROSHA ERBB3 TNFRSF21 B3GALT6 MMP16 GABPA OMG GNE ITGAV NRXN2 TNKS BMP7 BCCIP

Column: 12967_2020_2690_MOESM8_ESM.xlsx-Oli-module-Gene
Genes (310): NUP85 TTLL1 TOP2B NFYA RPS17 HCFC1 CFAP410 CA2 CYFIP1 RNF6 FXR1 JMJD6 MAP3K11 DICER1 ZDHHC8 UBE4B THBS2 ERBB3 SRRM1 DPYD NFATC2IP SLC6A6 IKZF5 BRSK1 PCM1 S100B ARPC5 MTMR2 DGCR2 PPT2 DDIT4 HDAC2 SNRPB MTHFR YWHAQ SEMA4C TMCC2 PTPRF TMEM219 ARHGAP1 HNRNPR FSCN1 SIRT1 ARCN1 KLF13 RAB11FIP4 PPP4C AMFR MBP AZIN1 TBCCD1 PLCL1 STAU1 SHARPIN NRBP2 PSAP QKI DST DNAJC6 FANCL ASPHD1 ZEB2 SPAG9 ITM2B KLHL12 SSH2 TRMT2A ADNP2 CHORDC1 SLC4A8 TYW3 MICALL1 WNK1 NQO1 DERL1 FBXL19 HSP90AA1 ZNF536 TYRO3 XPOT PPP2R2A SORT1 DVL3 SPCS1 VAMP3 CASP3 PSMC1 HDAC5 MAN2B2 NDRG2 RETREG3 UFD1 GABARAP RHBDD1 PIK3CB PALS1 C3 LIFR GRB2 PRKAB2 SYNC RTCA CELSR2 DDR1 TCOF1 POGZ OMG C2CD3 UFL1 DNM3 VPS13C DHX8 CHD1L METAP2 MANF DDX21 RIOK3 IPO5 TSLIG3A MCRS1 SGTA PTTG1IP ACTL6A VPS13B USP14 CLCN3 RNF220 RANGAP1 MBNL1 NINJ1 CHD8 ITPK1 GPRC5B EP300 LAMTOR1 NCSTN HSPA8 KIF2A FBXO31 SPNS2 TRAPPC9 FBXO7 HMG20B SEMA7A EMC7 CTNNA1 RASA1 STARD13 PTPRS LZTR1 MPP2 MAP4K4 MEX3C RAB5C CFL1 TSR1 PPP4R3B CPEB1 ALCAM PDE4B TP53 INO80 DGCR6L LPAR1 SMAD4 COLGALT2 ADAM10 HDAC4 ASCC1 PEPD RC3H1 GATAD2A RBM26 RNF170 MEIS1 YWHAG PTPRK ELAVL3 NOSIP SNX19 RPLP0 SQSTM1 DPYSL5 SETD4 ARHGEF11 BAZ1B TAF11 INTS7 AKAP6 DEAF1 MAPT PRPSAP2 PPP2R5B P4HA1 DPYSL2 STXBP3 SYT11 TBX6 RBPJ ZNF335 HNRNPU BRD2 KDM2B HMG20A GNAO1 NFYB LLGL1 LEMD2 RAPGEF6 DHX36 WDR7 TOR1AIP1 KIF13B MATN2 ARHGEF10 SCN1B NQO2 TTLL7 ELOVL6 VLDLR NECTIN1 NPRL2 ACSBG1 SCAF1 CEP290 RBM8A ATP11B CRKL CTBP1 CLTA MAGI2 FRYL TMEM230 BUD23 RNF38 TBCB PPT1 CD14 ATP2A2 DCTN1 PAK2 RNASE1 ATL1 GNAI1 PRMT3 DNAJB4 CACYBP UGT8 MAN2A1 RAP1A KMT5A AMBRA1 THRA SAR1B RPL12 KLHL20 B3GAT1 TANC1 TRIM2 UBE2I EEF2 MAPRE2 PLA2G6 CHRNB1 FAM131B VPS18 PPP1R15B USP1 ATG7 RTN4 RBM48 COL9A2 YPEL3 WHR1 CDC50A GRID1 RMND5A ASPA SP2 NOLC1 NFASC ZNF365 ARL8A EIF4G2 IQCK MAF1 DDX11 BAIAP2 CAPRIN1 FN1 VPS51 DBNL GLUL KXD1 PFN2 DLG1 ZBTB16 SDCCAG8 SRPK2 DOK4 HR ELOVL5 TAOK1 IGSF8 CYP51A1 G6PD TTL SELENOK FAIM2 BLOC1S6

Column: 12967_2020_2690_MOESM8_ESM.xlsx-End-module-Gene
Genes (151): AIG1 PITPNM1 HDGFL3 HLA-F TAPBP PPARD DGCR6 B2M TRIM8 RUNX1 SLC7A6 RNF170 ETF1 SMG7 MARK4 HSPA5 XBP1 PCBP2 GNB1 RAB2B VPS13B SDCBP GSK3B RNF41 ELK3 SOCS2 RILPL2 ZC3HAV1 ADNP KDM4C ITGB1 PDIK1L YAP1 PSMC3 SYNE1 SKI RNF220 PPT2 SLC31A1 ANAPC2 SPRY4 PIK3IP1 CAMK2G STK4 SERPING1 ACTN1 UCK2 JAG1 SRP54 MAP2K1 SEMA4C ELOVL5 RORA TLE1 DVL1 RNF6 FOXP1 ARPC5 MSL2 UBXN7 DDAH2 BLTP1 TXNDC16 STXBP1 MECP2 PEX13 HS6ST1 CDK16 TSNAX LMO2 TOP2B NLRP1 PTN TAOK1 NR2F2 GSK3A MAP1LC3A PIK3CB STARD13 FEM1B MED29 CDK4 ATRX ARHGEF3 SGSM2 ARL3 FEZ2 RNASE1 DCP2 PDLIM5 ITM2A MTMR2 MAPK8 HLA-C EIF1B GSS TANC2 VPS36 TXNDC15 ERBB2 BICD1 ALDOA STAU1 DHFR STAU2 MEF2D NFE2L2 BTG2 RPS13 FANCL EIF4EBP2 NUMA1 TOR1AIP1 SLC6A6 UBE2B STARD3 PIN1 RBFOX2 CPNE3 BTN3A3 GPC4 PPP1R13B DROSHA GLI2 KLF12 HSPB1 ZEB1 DAAM1 NOSIP AKT3 PLXNC1 ITGA6 NCSTN SYNM UPF2 PTPRG PLPP5 RPS17 GART NIPBL SF3B1 CADPS2 XPO7 NSD3 SLC7A11 SEC31A UBQLN4 CTNNB1 PTPRK IQSEC2 PRPSAP2

Column: 12967_2020_2690_MOESM8_ESM.xlsx-Mic-module-Gene
Genes (396): NOS1AP SBNO1 MYNN MAF1 LLGL1 DPYSL2 NUMA1 HDGFL3 PBRM1 PDGFC RAPGEF6 ATP2B1 TRAK1 SHARPIN NCKIPSD AKAP9 SRPK2 RHBDD1 AUTS2 FRYL CPEB3 NFE2L2 TPR MAF AXL PPP3CC KLHL12 ZNF821 SRI C3 PCM1 LSM1 PLEKHO1 ZNF385A ABHD12 PSAP EIF4EBP2 VAMP3 CHD1L OTUD4 APAF1 TRAPPC9 RC3H1 SDCBP PDCD11 AP3M2 PRKCB RNF38 MSL2 EEF1A2 ELK3 UTRN SPRY1 SCRN1 USP1 SRR LPAR1 PLCL1 XPO7 MECP2 NELFA RIOK3 PPT1 DGKD NR3C2 GRB2 SLC8A1 ADNP SPNS2 LZTR1 SIRT1 XPNPEP1 ATP6V0D1 BTBD10 EEF2 ADRB1 STAU2 DHX8 ZFP36L1 RPL12 FBXL20 ACTR2 TSNAX SGSM2 ALCAM ST3GAL1 TMEM14B NAP1L1 VPS13C RAPH1 GZF1 CTNNB1 DDIT3 RAB11A CDK5RAP3 IRF2BPL STK4 CD14 ERCC2 DDX21 RAF1 YWHAZ INO80 FURIN SYT17 SNN HNRNPR PPP2R2A RAB2B IFNAR1 RBM8A TIAL1 RBM12B BCL6 FCHO2 CDC42 TGFBR2 MAP3K5 LDLRAD4 HIPK1 SLC1A4 ATRX PAK2 EPRS1 THOC2 HCFC1 EIF4ENIF1 LEMD3 LEMD2 CTNND1 MYCBP2 TAF11 FEZ2 SMARCD1 RHOC PSENEN MBP PRKACA CDK4 PJA2 FARSA EIF4G2 ATG7 MTHFR XPOT UBE2E3 DICER1 NCK1 BAZ1B HLA-C BLOC1S2 MAN2B2 CNDP2 MED29 RFX3 EPB41 CLCN3 TNFRSF21 RPS6KA3 AASDHPPT SMARCA2 SMARCC2 RNF41 ITGB2 ZSWIM6 TAPBP AEBP2 SRRM1 COL9A2 TNKS B3GALT6 DNAJB4 MPDU1 AP3B1 MEF2C STK32C SLC7A6 DDX10 PRKCA PRMT1 USP14 CRKL DSCAM ZNF518B UBE4B RGS12 EGR3 LGALS1 BAG6 HDAC2 DEAF1 GNB2 ZC3H7B FAM168B HSP90AA1 HSPH1 RANBP3 ZDHHC5 LRRC41 INSIG2 SLC39A13 ARRB2 PDLIM7 HDAC4 MAP4K4 PARM1 ALG1 NUMB SSH2 PPARD UFC1 TIMP2 PEX13 AP1G1 NAPG ITM2B CACYBP USP9X GABARAP PTK2B SDCCAG8 MYH9 KIF13B NOTCH2 VPS36 NFAT5 STX6 ARL1 VPS45 TNRC18 TLK1 SORT1 DDX11 GALNT10 TANC1 RBM26 PPP4R3B XPO1 HIF1A SF3B1 ATP6V1H SKI SRP54 GSK3B SENP7 ZDHHC8 YWHAH SLC17A5 SELENBP1 GNAS ZC3HAV1 SLC31A1 AIG1 FSCN1 CASP9 CHORDC1 BTG1 EMC7 GPATCH2L ILK PPP4C RTCA DCP2 ELK4 EFTUD2 B2M RETREG3 VPS35 DHFR BLOC1S6 PCBP2 TTBK2 RNF166 SYNGR1 DAGLB HS6ST1 PTPRA R3HDM2 PLCL2 POGZ TCOF1 APOE CIC KDM4C FEM1B TSLIG3A IER2 KIF3B NLRP1 ACAP2 NCBP2 GNB1 NRP1 NIPBL SNRPB TCF7L2 TSPAN3 JARID2 BCCIP AIDA NSD3 ABR SERPING1 IGSF21 CHD8 USP46 BTN2A1 METAP2 RALGPS1 STXBP3 SPP1 SEMA7A PGRMC1 CYB5D2 GIT1 IKZF5 CYFIP1 KDM2B MBNL1 HDAC9 MEF2D DDX6 PTPRJ QKI HMG20A ELOVL6 C2CD3 OSBPL3 STAM2 LMO2 ORC3 UBXN7 AKT3 CORO1C CUL4B PMEPA1 RPRD2 UBR5 SYNC CANX SOS1 MACF1 UPF2 ANKRD50 RAP1A XBP1 SACM1L ARID1B TTL CMTR2 MANF RFC2 UBE2V2 ACTL6A MARK4 RITA1 HNRNPU TRANK1 MAP2K1 PARP8 UFL1 SMNDC1 WNK1 SEC31A ADAM10 CLTA IPO5 PPP2R5B HSPA5 RANBP10 RERE BTG2 CHSY1 NUMBL CLINT1 MAPK8 INPP5F MAN2A1 PITPNM1 ZEB2 CLTB CTBP1 TXLNG ATP11B SQSTM1 KXD1 RPS13 RUNX1 PURA NR5A2 FOS ERCC1 BUD23 FMR1 MAPRE2 PEX3

Column: 12967_2020_2690_MOESM9_ESM.xlsx-Gluta-module-Gene
Caption: cell type scores and SZDB or BDgene database categories in Additional files 8 and **9**  Additional file 9. The genes, their cell type scores and BDgene database categories in the cell type-specific BPD gene modules obtained using score threshold of one. The enriched GO terms are listed
Genes (24): GABRA1 HTR2A BCL11A SLIT3 OLFM1 GABRB3 CAMK2A GABRA5 GABRB2 SCN8A NPTX1 RORB GABRA4 RBFOX1 DRP2 NRGN CAMKK2 SNAP25 CUX2 RGS4 NPHP4 NRG1 RYR2 GRIN2A

Column: 12967_2020_2690_MOESM9_ESM.xlsx-GABA-module-Gene
Genes (29): LRP8 NR2E1 GRIK2 MAGI1 GRIN2A CDH13 ADAMTSL3 GAD1 CACNG2 GRIN2B GABRA1 ACAN GRIA1 NOS1 TACC2 GRIK3 ATP6V0D1 RELN CACNG5 ATP1A3 TMEM151B GABRB2 NRXN3 ATP1A1 CHRNA7 ERBB4 CHRNB3 GABRA4 GRIN1

Column: 12967_2020_2690_MOESM9_ESM.xlsx-Ast-module-Gene
Genes (52): GFAP KCNN3 FMO5 NPAS3 ZNF277 PTPRZ1 GRM3 MED12L CACNB2 FYN RGS17 CTTN IMPA2 GLI3 PER2 HTR6 NR2E1 ST3GAL1 APOE GLRA1 GSTM1 NAA38 ADCY2 NCAN DOK5 NPAS2 NTRK2 PER1 DIO2 TCF7L2 BMAL1 SYNE1 NRXN1 PCSK5 PPFIA1 NR1D1 GABRB1 PLA2G6 FARP1 ITIH3 PER3 SLC1A2 ADORA2B NTSR2 RORB WFS1 CRY2 KAT6B FGFR2 GJA1 IGFBP7 BCR

Column: 12967_2020_2690_MOESM9_ESM.xlsx-OPC-module-Gene
Genes (47): DSCAM NOS1 SP4 CACNG5 THSD7A GRM7 FABP7 PTPRZ1 GRIK2 WFS1 NAV2 GRIK3 NRXN2 VIPR2 DOCK9 GRIN2D SEMA5A GAD1 KCNQ2 KCND2 DIO2 GDNF SEZ6L NTRK3 SLC1A1 SYNGR1 BCL9 SLC1A2 ITGB8 TULP4 COBL TACC2 ACAN DAO CHRNB4 FAM110B NCAM1 INTS9 DCC LRATD2 FYN DPP6 DISC1 CHRNA3 CCDC50 NPAS3 ASTN2

Column: 12967_2020_2690_MOESM4_ESM.xlsx-Gluta-module-Gene
Caption: listed the included genes, their cell type scores and SFARI categories in Additional file **4**  Additional file 4. The genes, their cell type scores and SAFRI categories in the cell type-specific ASD gene modules obtained using cell type score threshold of one. The enriched GO terms are listed
Genes (27): ITPR1 SNAP25 CACNA1I CAMK4 WASF1 RBFOX1 RGS7 CNKSR2 GABRA4 HOMER1 HIVEP2 GABBR2 MET CACNA1F CADPS2 RORB GRIN2A CDH22 GABRB3 CAMK2A ROBO2 SCN8A SYT1 BCL11A SATB2 SLC12A5 DLGAP2

Column: 12967_2020_2690_MOESM4_ESM.xlsx-GABA-module-Gene
Genes (39): GRIK2 GRIN2A GABRA4 KCNC1 ATP1A3 TTN CIB2 GRIA1 AFF2 CDH13 PCDH11X TSPAN7 KCND2 CNR1 GRIN2B PCDH19 CHRNA7 CNTNAP2 ATP1A1 GLRA2 NRXN3 SLC12A5 DLGAP1 SYN2 CELF4 GRIN1 CADPS MYO16 GABBR2 EXT1 GNAS SLC29A4 CHRNB3 ACTL6B GRIK3 KMT2A RELN LIN7B SEZ6L2

Column: 12967_2020_2690_MOESM4_ESM.xlsx-Ast-module-Gene
Genes (79): NRXN1 SIN3A CEP135 UBR5 PER1 SPARCL1 ELOVL2 CADM1 CHKB ASAP2 NEO1 ITSN1 EHMT1 PRKD2 DDX3X RHEB NINL NR1D1 PPP2R1B SDC2 EFR3A MNT TAOK2 FMR1 TSPAN4 PEX7 MEIS2 KANK1 TCF7L2 TAF6 SYNGAP1 KCNJ10 CLASP1 SMARCC2 INPP1 NR2F1 CACNB2 NFIX SYNE1 HERC2 AR RFX3 CTNND2 SRGAP3 GIGYF1 LZTS2 PHF8 SASH1 STXBP5 NPAS2 CTNNA2 ZC3H4 PARD3B RPS6KA2 PER2 DLG4 DPYSL3 EIF3G NFIA SLC1A2 MED12L FOXG1 FAN1 TRRAP GPC4 PAX6 ARHGAP5 TSC2 CPEB4 NTRK2 YY1 GLO1 DMWD DST BAZ2B XPO1 NFIB PPFIA1 SMARCA2

Column: 12967_2020_2690_MOESM4_ESM.xlsx-OPC-module-Gene
Genes (79): MIB1 SETD5 PXDN PTPRT OCRL ESRRB ARHGEF9 NRCAM BTRC PCDH19 GRM5 SSRP1 HMGN1 NTNG1 CIB2 CPEB4 KCND2 DHCR7 CTNND2 GRIA2 CADM1 PCDH11X MYO16 SLC1A2 NAV2 IRF2BPL NLGN2 GRIK3 DMD NLGN1 ELP4 NTRK3 KCNQ2 SLC1A1 TANC2 NCKAP1 SMC1A BRSK2 MARK1 RAB2A APBB1 GRIK2 AGAP1 MDGA2 CDH10 AGO3 TRIO DPP6 UBE2H DISC1 TBCK KDM5C ASTN2 RALA NFIB DRD3 TRIM33 ANKS1B GRM7 GRID2 CHD7 EIF4E DPYSL3 PHF8 LRBA NRXN2 DSCAM MEGF11 AR SEMA5A CASK CSMD1 GRID1 GALNT13 DOCK1 NAA15 ASAP2 CDH11 MSANTD2

Column: 12967_2020_2690_MOESM4_ESM.xlsx-Oli-module-Gene
Genes (140): DST PRPF39 PCDH10 BCAS1 HDAC4 RPL10 CAPRIN1 ARHGEF10 CSDE1 ALDH1A3 NSD1 RAC1 UBE2H CCNG1 FBN1 UBE3C SYNCRIP RHEB FBXO11 PPM1D REEP3 DOCK1 PDE1C SLC35B1 EP300 CLN8 SBF1 DEAF1 RAD21 MYO9B LZTS2 CDK13 TAF6 DNAH17 DPYSL2 CACNA1H PREX1 VAMP2 POGZ DPYD PAPOLG ACTN4 CHD8 HNRNPU CD99L2 CASZ1 DLG2 HSD11B1 CLCN4 DMWD KIF13B PACS2 LRP2 PPP2CA SLC38A10 SHANK3 VPS13B ALG6 NRP2 CDC42BPB GIGYF2 HECW2 PEX7 KMT2E SMC3 KAT6A CACNA2D1 NACC1 PHIP NEO1 DHCR7 AP1S2 PRUNE2 KDM3B RNF38 MIB1 KCTD13 THRA HECTD4 AGAP1 ANK3 DIXDC1 DVL3 CHD1 SMURF1 NFIX ZBTB16 MTHFR EPHB2 INTS6 IL1RAPL1 CYFIP1 SAE1 TRAPPC9 PHRF1 PHF2 ASH1L LZTR1 DYNC1H1 ILF2 CEP290 TRIP12 PTBP2 PCDH9 DLG1 CEP135 ELAVL3 SRSF11 CHAMP1 ANK2 HCFC1 NIPA2 PCM1 PLXNB1 ACTB POT1 STK39 PTPN11 NLGN3 TAOK1 SMAD4 MET HDLBP WDFY3 ZFYVE26 PAK2 TERF2 DNMT3A VDR INPP1 TAF1 CTCF CHMP1A APBB1 MBD3 SETD1B DIP2C PAFAH1B2 KIF14 PRKDC

Column: 12967_2020_2690_MOESM4_ESM.xlsx-End-module-Gene
Genes (93): CHD3 ADCY3 SSRP1 DIP2C EPC2 USP15 ARNT2 KDM4B SLC6A1 PTEN SLC7A5 CREBBP CADPS2 KDM6A ADNP MBOAT7 VPS13B DYRK1A NUP133 TLK2 ST7 AP1S2 ADK TNRC6B WAC PRICKLE2 LRRC1 SHANK3 TANC2 PTBP2 MBD5 THBS1 SYNCRIP SF3B1 VASH1 ILF2 POT1 TBL1X NINL TSC1 SETD2 AGO1 TRAPPC6B HLA-G NIPBL FOXP2 ANXA1 STAG1 IQSEC2 DENR CDH11 TCF20 DIXDC1 TAOK1 SLC1A1 RAPGEF4 PBX1 ACTN4 QRICH1 MECP2 SPARCL1 TBC1D23 SASH1 PRKD1 BTAF1 KDM4C AGO4 UPF2 USP7 HLA-B SMG6 VAMP2 GPC4 EP400 LIN7B CTNNB1 LAMB1 MBD6 ATRX SNX5 PHF21A GTF2I STXBP1 TSPAN4 SETBP1 SETDB1 CHD2 SEMA5A UIMC1 UPF3B FOXP1 SYNE1 DLL1

Column: 12967_2020_2690_MOESM4_ESM.xlsx-Mic-module-Gene
Genes (231): PHF3 DSCAM PACS2 RPS6KA3 DDX3X PHIP SF3B1 SNX14 CCNK PREX1 VASH1 GGNBP2 CUX1 CMIP ZSWIM6 PIK3R2 HUWE1 SLC7A5 RPL10 NACC1 CDC42BPB NF1 CLN8 CD99L2 LRP1 NCOR1 PTEN SET BCORL1 CHD8 PRKCB BIRC6 EXOC3 SGSH ESR2 BTAF1 TCF7L2 MBD3 NIPBL ZC3H11A PAFAH1B2 UBR5 EIF4E FBXO11 SMC1A DPP4 TSC1 NUAK1 ARID1B CNOT3 SRCAP TBL1XR1 RFX3 UIMC1 SETD2 ALDH1A3 RNF38 SMARCA2 NFE2L3 DPYSL2 NR3C2 TRRAP TRIP12 KMT2E AHDC1 YEATS2 CHD2 RNF135 KLF16 RAB2A CCDC91 KAT6A TBCK DMXL2 PTPRB KDM3B CHD1 UBE3C MED13L POGZ UPF3B EPHB2 HNRNPU BRCA2 SPAST HLA-G XPO1 DLG4 NUP133 SNX5 USP9X WAC KANSL1 CTNNB1 OCRL MCM6 CTCF HECTD4 PRKCA IRF2BPL JMJD1C EPC2 TCF20 PER1 KIF13B ZMYND11 ASH1L AGO3 GOLM2 PPP2CA CASK NSD1 CSDE1 TCF4 DNAH17 ZNF292 BAZ2B CHMP1A HCFC1 TAF1 KDM4C DEPDC5 HMGN1 DIP2A MED12L DENR RAC1 ARHGAP32 CIC FBXO33 PSMD12 CDK8 ADCY3 TBC1D23 DEAF1 WDFY3 HLA-DPB1 GNAS DISC1 ACTB BTRC LRBA RERE PCM1 SPEN ADNP ANKRD11 TBC1D31 MYO1E STAG1 PAK2 SETBP1 ATP6V0A2 EXT1 NRP2 SETD5 HLA-B TRIO ZNF18 AKAP9 YWHAE FMR1 EEF1A2 JARID2 SAE1 USP15 MBD6 PHF21A GTF2I SERPINE1 SLC9A9 UPF2 TSC2 ARID2 AGO4 TRAPPC9 TBC1D5 SMARCC2 KMT2A HDAC4 SMURF1 DNMT3A HDLBP SIN3A ZFYVE26 CCT4 LZTR1 MSANTD2 SYT17 MED13 HERC2 YY1 AGO1 RASSF5 HLA-DRB1 AUTS2 NAV2 POLA2 WDR26 CYFIP1 MECP2 KRR1 DOCK4 BRD4 OFD1 PRKD2 CUL7 INTS6 ALG6 MYO9B TNRC6B ERG FOXP2 EHMT1 MTHFR MBD4 ATRX EGR3 ADK YTHDC2 GLO1 SON MEF2C ST7 P4HA2 TRAF7 CDK13 USP9Y SYNJ1 KCNMA1 MBD5
